Paper: PMC7325939
Source: Rummagene, which extracts columns of genes from supplementary tables. Genes are given as human symbols even where the study used another organism, and not in the table's order.

Column: Data_Sheet_1.docx-1-ID
Caption: and had more abundant mammary ducts (Figures 4B,C). More images can be found in **Supplementary File S11**  General view of mutual regulation among ciRNA13761, DOCK1, novel-miR-3880, and ELF2  Click here for additional data file
Genes (44): AK8, ANKRD9, CAMK2G, CEBPB, CEBPD, EFHC1, ELF2, EPSTI1, FAM174A, FHIT, FHL1, FSBP, IFI44, IFI44L, IFI6, IFIT2, IFIT3, ISG15, JUND, MAF, MISP3, MRLN, MRPL57, MX1, MX2, NEIL1, NPB, PCSK1N, PPP1R3G, PSCA, RIGI, RTP4, SH3GL3, SOCS1, TCAP, TMEM163, TMEM238, TNFSF13B, TOR4A, TSPAN15, UBE2S, ZNF444, ZNF579, ZNF580
